Paper: PMC12035842
Gene lists read by software from the paper's tables and supplementary files (Rummagene). Names were converted to human gene symbols, whatever the organism studied; row order is not kept.

Column: ijmsv22p2139.nxml-Table_1-Gene_symbol
Genes (10): TLR4 MMP9 MMP2 MMP3 PPARGC1A HGF HMOX1 HP IL10 IL1A

Column: ijmsv22p2139s1.pdf-2-gene
Genes (39): CCS VNN1 MELK LANCL1 OSGIN2 PDK1 GPX7 MEAK7 VKORC1L1 TBC1D24 NONO MCL1 PYROXD1 GPX6 ANKZF1 ALKBH2 TLDC2 OXR1 CRYGD GPX2 PYCR2 NCOA7 PRODH OSER1 TRAP1 PYCR1 GSKIP IPCEF1 DIABLO ALKBH3 ERMP1 GPX5 ZNF622 SRXN1 GPX8 ZNF277 MSRA OSGIN1 NOX1

Column: ijmsv22p2139s1.pdf-3-ENDOG
Genes (40): STK24 AGAP3 RBM11 PON2 NME8 CHCHD2 MMP3 MAPK7 SELENON ANKRD2 IL18BP GPX3 CA3 PAGE4 MPV17 SCARA3 PPIA PJVK DHRS2 GPR37 WNT16 MGST1 CHD6 VRK2 ARL6IP5 ATOX1 SLC7A11 MYEF2 SIGMAR1 BAG5 FBLN5 GPR37L1 SOD3 C19orf12 PRDX1 ERCC6L2 GSR MSRB3 SLC25A24 STK26

Column: ijmsv22p2139s1.pdf-4-RAD52
Genes (42): NME5 STX2 RNF112 GPX1 MAPK13 ACOX2 STK25 PAWR PXN UBQLN1 UCP3 SLC4A11 ALKBH1 FBXW7 AIFM2 ALDH3B1 HNRNPM PLA2R1 SFPQ BRF2 TMEM161A HTRA2 GFER SUMO4 NET1 NUDT2 ALKBH5 UCP1 PINK1 TXN TRPM2 MAP1LC3A PDE8A PPIF FANCC ADNP2 RWDD1 SOD2 ADPRS GGT7 MAP3K5 MGAT3

Column: ijmsv22p2139s1.pdf-5-ATF4
Genes (38): TRPA1 DGKK PARK7 SOD1 NFE2L2 CYB5B HDAC6 FANCD2 ANGPTL7 MET PDCD10 STAU1 MT-CO1 MICB EIF2S1 RACK1 REST RIPK1 FZD1 ATRN FTO PXDNL SELENOP NOL3 APTX HSPB1 TPO ERCC8 MSRB2 PSMB5 MCTP1 FBXO7 SLC25A23 TLR6 P4HB MGMT IMPACT NFE2L1

Column: ijmsv22p2139s1.pdf-6-PDK2
Genes (40): PLEKHA1 HIF1A FABP1 SESN3 LPO LONP1 TAT THG1L PRKN SESN2 SESN1 PNPLA8 TXNRD2 HBA1 PCGF2 MAPKAP1 KEAP1 ROMO1 PRKRA GLRX2 EPAS1 PPP1R15B NR4A3 SGK2 TXN2 FUT8 PRR5L KDM6B TP53INP1 MPO WNT1 GJB2 DNAJC15 GSS CPEB2 NAPRT ETFDH ETV5 TSC1 PRDX5

Column: ijmsv22p2139s1.pdf-7-PARP1
Genes (37): G6PD FXN KLF2 MT-ND6 ERN1 BMAL1 FOXO3 ARNT MT-ND5 ALOX5 NDUFB4 MT-ND3 NUDT1 FOXP1 BANF1 AIFM1 MMP2 NDUFA6 TLR4 DDR2 ERO1A NDUFS2 ATP2A2 PENK NCF1 PRDX2 OXSR1 NUDT15 SELENOS NDUFA12 MAPK9 HGF IL10 GPX4 NDUFS8 TPM1 SIRPA

Column: ijmsv22p2139s1.pdf-8-DHFR
Genes (38): ZNF580 PSIP1 COA8 PTPRK FYN PTGS1 SIRT1 HAO1 EPX CAT NQO1 CAMKK2 LIAS SETX INS CYP1B1 GCH1 DAPK1 CYGB PRDX3 PPP2CB SIN3A HMOX2 RHOB ABCC1 HP CHUK GATA4 ECT2 STAU2 STC2 PDLIM1 RCAN1 PNPT1 PPARGC1B PXDN STOX1 PDGFD

Column: ijmsv22p2139s1.pdf-9-URS000055128B_9606
Genes (42): NEIL1 RBPMS CD36 PML HMOX1 MAPK8 MMP9 APEX1 AKR1C3 DUOX1 PRDX4 UCP2 ABCD1 NR4A2 NUPR1 PPARGC1A APOA4 CHRNA4 PRKAA2 DUOX2 RRM2B SMPD3 STX4 FOS FOXO1 PCNA MAPK3 MAPK1 ATP13A2 SPHK1 MBL2 SELENOK RIPK3 ABL1 BNIP3 AKT1 KRT1 PRKCD SHPK LRRK2 JUN ERCC3

Column: ijmsv22p2139s1.pdf-10-AQP1
Genes (41): ERCC6 FOSL1 SDC1 ATP7A CRYAB PRDX6 HBB RELA RPS3 GSTP1 RGS14 PNKP MT3 S100A7 NOS3 BID DHCR24 MAPT TREX1 TOR1A TNFAIP3 EZH2 CTNNB1 ERCC1 OGG1 TNF IDH1 SLC1A1 SLC23A2 MTF1 BTK CYP2E1 AK4 PDGFRA TXNIP ARG1 XRCC1 CRK SDHD TDG TREM2

Column: ijmsv22p2139s1.pdf-11-PDE12
Genes (40): AIF1 SP1 CASP3 MT-ATP6 HSPA1A ZC3H12A ATF2 STAT6 TP53 GCLM CAPN2 PRKD1 PLK3 HDAC2 MT-ND4 EDNRA HSF1 BAK1 CDK1 ERCC2 TACR1 AXL BAD EGFR HSPA1B AREG APOD BCL2 SCGB1A1 BECN1 FER SIRT2 PTGS2 STOML2 IL1A ALS2 SNCA WRN PKD2 MT-CO2

Column: ijmsv22p2139s1.pdf-12-ALAD
Genes (37): APP PRKAA1 PTPRN UCN JAK2 SLC8A1 UBE3A ADAM9 PAX2 HYAL1 MACROH2A1 STAT1 COL1A1 PTK2B VCP PRNP ADIPOQ ANXA1 PDGFRB SHMT2 PSEN1 EDN1 KCNA5 MMP14 CD38 NDUFC2 MSH2 GCLC ABCB11 HYAL2 BMP7 SRC RHOA TWIST1 FKBP1B APOE IL6
